Paper: PMC2768747
Source: Rummagene, which extracts columns of genes from supplementary tables. Genes are given as human symbols even where the study used another organism, and not in the table's order.

Column: 1471-2407-9-365.nxml--GENE_SYMBOL
Caption: further validation by RQ-PCR using the Taqman Low Density Array card (TLDA) format (Table **2**)  List of genes selected for RQ-RT-PCR validationTRAPPC6AFLJ90231MRCL3ASB16C11orf9PLA2G6YAP1BIRC2MMP3FSTDCUN1D5HCRTR1TMEM123ASPNCCL18CTSCSDCCAG8THOC6CES2OPTCIGF2BP2UBE2C
Genes (20): ASB16 ASPN BIRC2 CCL18 CES2 CTSC DCUN1D5 FST HCRTR1 IGF2BP2 MMP3 MYRF OPTC PLA2G6 SDCCAG8 THOC6 TMEM123 TRAPPC6A UBE2C YAP1

Column: 1471-2407-9-365-S2.XLS-Sheet1-Unnamed_7
Caption: of genes significant by different methods of analysis are given as a Additional file **2**  Additional file 2Genes significant by different methods of analysis of the microarray data. The data shows the list of genes identified to be significant by different methods of the microarray analysis  Click here for file
Genes (13): ASB16 BIRC2 CES2 GABBR1 HCRTR1 MMP3 MYRF OPTC PLA2G6 THOC6 TRAPPC6A VPS16 YAP1
